Paper: PMC8071347
Source: Rummagene, which extracts columns of genes from supplementary tables. Genes are given as human symbols even where the study used another organism, and not in the table's order.

Column: viruses-13-00678.nxml--Commercial_Kits
Genes (28): CCL19, CCL21, CCL5, CD19, CD4, CD59, CD80, CD86, CXCL10, CXCL13, CXCL9, FOS, GAPDH, IFNG, IL10, IL2, IL4, IL6, LPL, MSR1, OASL, ORM2, SAA4, SOCS1, SOCS3, STAT3, TGFB1, TNF
